Gene lists read by software from the paper's tables and supplementary files (Rummagene). Names were converted to human gene symbols, whatever the organism studied; row order is not kept.

Genes (11): ACMSD CCNT2 DUSP5 GABRA2 GABRA4 GABRG1 MGAT5 NCKAP5 SIPA1L1 SMOC1 TMEM163
Column: mmc5.xlsx-Table_S7-Table_S7_List_of_genes_in_the_selected_regions_by_top_5_highest_ZFst_and_ROH_islands

Genes (8): CCDC92 CHRM3 COL19A1 FUT8 IGFBP7 LRRC4C NDST3 RYR2
Column: mmc5.xlsx-Table_S7-Unnamed_2

Paper: PMC11880708
